Paper: PMC7607275
Source: Rummagene, which extracts columns of genes from supplementary tables. Genes are given as human symbols even where the study used another organism, and not in the table's order.

Column: BMRI2020-4710780.nxml--Gene_symbol
Caption: samples using FastStart Universal SYBR Green Master (Rox) with the specific primers detailed in **Table 1**  The top 10 up- and downregulated differentially expressed circRNAs in migraine patients. FC: fold change relative to control; MRE: miRNA response elementCNOT6LDUS2ZFRTMEM245UBAP2MBOAT2GSK3BDNAJC6PCNTSTT3ASIAETMEM59CAPRIN1PIP5K1CPTPN13XPO6RAPGEF1DEPDC1BCARHSP1
Genes (19): CAPRIN1, CNOT6L, DUS2, XPO6, GSK3B, PCNT, PIP5K1C, SIAE, TMEM245, TMEM59, DNAJC6, PTPN13, MBOAT2, UBAP2, RAPGEF1, STT3A, ZFR, DEPDC1B, CARHSP1

Column: 4710780.f2.doc-0-CeSymbols
Caption: Supplementary Table 2. The differentially expressed circRNA target microRNA and ceRNA network data  Click here for additional data file
Genes (61): SLC39A12, AMELY, CRHBP, LMNB1, IFITM1, ZNF414, CCR8, TACC2, PGA5, UNC50, KRTAP8-1, CYP2C9, GTSF1L, PHF11, WRNIP1, UCHL3, PSMB9, TTC6, ACADVL, PSMD14, ATP6V1H, CCDC51, PGA4, WRAP73, ANGPTL5, OXA1L, DOCK11, TMC1, LYL1, HSD17B11, MPLKIP, DEFB131A, CLRN3, THAP12, TPM1, ERGIC2, PUS3, SLC52A1, PGA3, CORO1A, IBSP, RUVBL2, CCT3, EWSR1, C1orf167, SLC22A6, PUM3, MMP10, TGIF1, SCPEP1, OCM2, DPY30, FBLN2, LAMA5, PRSS56, FAM47E, BLTP1, SCRG1, PPP4C, ARMCX4, OCM
